Gene lists read by software from the paper's tables and supplementary files (Rummagene). Names were converted to human gene symbols, whatever the organism studied; row order is not kept.

Genes (19): ADSS1, BICD2, CAPN3, COL6A1, COL6A2, DMD, DNM2, GFPT1, GNE, HADHB, KLHL40, LMNA, MICU1, MYH7, MYO9A, RYR1, SMCHD1, TPM2, TTN
Column: jmedgenet-2021-108307supp001.xlsx-S2_PathogenicVar_WES_RNAseq-Unnamed_9

Genes (14): ADSS1, CAPN3, COL6A1, COL6A2, DNM2, GFPT1, KLHL40, LMNA, MYH7, MYO9A, RYR1, SMCHD1, TPM2, TTN
Column: jmedgenet-2021-108307supp001.xlsx-S3_RNAseqVarCalExomiser-Unnamed_2

Genes (5): COL6A2, DMD, LPIN1, MICU1, TOR1AIP1
Column: jmedgenet-2021-108307supp001.xlsx-S4_Aberrant_splicing-Unnamed_2

Genes (17): ADSS1, CAPN3, COL6A1, COL6A2, DMD, DNM2, GFPT1, KLHL40, LMNA, LPIN1, MICU1, MYH7, MYO9A, RYR1, SMCHD1, TPM2, TTN
Column: jmedgenet-2021-108307supp001.xlsx-S6_NMF_pathogenic_only-Table_S6_Samples_with_pathogenic_gene_mutation_and_NMF_cluster

Paper: PMC9613860
